Source: Rummagene, which extracts columns of genes from supplementary tables. Genes are given as human symbols even where the study used another organism, and not in the table's order.

Genes (21): ERAL1, KCNQ1, MYO7A, MYH9, CDH23, GJB2, TMC1, STRC, MITF, AIFM1, GSDME, CREBBP, SLC26A4, MYO15A, LOXHD1, FGFR3, WFS1, PTPRQ, USH2A, ACTG1, EYA1
Column: 12920_2022_1293_MOESM3_ESM.xlsx-Table_S2-Unnamed_2
Caption: With a hierarchical genetic testing strategy, the definitive genetic etiology was confirmed in 5**3**  Additional file 3: Table S2. The genetic diagnosis results of 80 patients

Genes (12): CDH23, MYO7A, CREBBP, GJB2, EYA1, FGFR3, STRC, SLC26A4, MYO15A, KCNQ1, MITF, TMC1
Column: 12920_2022_Article_1293.nxml--Gene
Caption: other than hearing loss were identified in five patients (P8, P10, P13, P46, and P6**2**)  Clinical diagnosis of 59 genetically diagnosed patients based on genetic testing resultsGJB2SLC26A4TMC1MYO15ASTRCCDH23Multiple genesCREBBPMYO7AEYA1MITFFGFR3KCNQ1–

Paper: PMC9235092
